Gene lists read by software from the paper's tables and supplementary files (Rummagene). Names were converted to human gene symbols, whatever the organism studied; row order is not kept.

Genes (5): CUL1, CUL2, CUL3, CUL5, CUL7
Column: gb-2011-12-4-220.nxml--Protein
Caption: in a variety of metazoan model organisms, including mouse, C. elegans and Drosophila (Table **3**)  Major physiological roles of cullins revealed by deletion studies with model organismsCUL1CUL2CUL3CUL4CUL5CUL7PARC

Paper: PMC3218854
